Gene lists read by software from the paper's tables and supplementary files (Rummagene). Names were converted to human gene symbols, whatever the organism studied; row order is not kept.

Genes (135): SNRPF, DHX38, SRSF6, SF3A3, SRSF5, PPIL1, ALYREF, MAGOH, WBP11, SNRNP27, EFTUD2, PRPF38A, RBM8A, DHX8, SRSF2, CDC40, DDX42, FUS, PRPF4, THOC1, CDC5L, U2AF2, HSPA8, TRA2A, HNRNPC, SF3B5, ISY1, PRPF8, SART1, ACIN1, U2AF1, USP39, SRSF3, PRPF40B, XAB2, LSM4, LOC102724594, RBMXL2, RBM17, DDX23, SRSF9, PUF60, HSPA1A, SRSF1, DHX16, SF3B4, MAGOHB, SF3B2, SNRPD3, HNRNPK, SMNDC1, EIF4A3, PLRG1, SNRPD1, RBM22, TRA2B, SNRPE, PCBP1, RBMXL1, ISY1-RAB43, NCBP2, SNW1, DHX15, PRPF6, SF3B6, PPIH, PHF5A, SLU7, LSM8, SNRPA, RP9, SYF2, AQR, HNRNPA3, THOC2, CTNNBL1, DDX5, SNRPA1, SNRPC, SF3A2, HSPA2, RBM25, SF3B1, BCAS2, SNU13, U2SURP, SNRPG, PPIE, CHERP, SRSF10, TXNL4A, CRNKL1, SNRNP40, NCBP1, SRSF4, HSPA6, DDX39B, RBMXL3, HNRNPU, LSM2, LSM3, HNRNPM, SNRPB2, ZMAT2, SF3B3, PRPF31, HNRNPA1, HNRNPA1L2, LSM6, PQBP1, U2AF1L4, PRPF40A, LSM5, SNRPD2, SNRNP70, SNRNP200, CCDC12, NCBP2L, TCERG1, PRPF19, LSM7, PRPF38B, PRPF3, THOC3, SRSF7, CWC15, BUD31, SRSF8, SF3A1, HSPA1B, RBMX, HSPA1L, PRPF18, DDX46, SNRPB
Column: mmc3.xlsx-Table_S2-Table_S2_The_marker_genes_of_immune_and_stemness_signatures_and_pathways
Caption: Supplementary data 3

Genes (75): SNRPE, SF3A2, RBM8A, SNRPA, PRPF40A, MAGOH, TXNL4A, SF3B1, SNRPF, DHX16, LSM3, DHX8, SF3A1, SNRNP200, CDC5L, SNRPB2, EIF4A3, PRPF31, PRPF3, PRPF4, SLU7, SNRNP27, SMNDC1, AQR, SF3A3, SF3B2, DDX46, PRPF19, LSM7, SNRNP70, SYF2, LSM6, PRPF18, PPIH, PUF60, U2AF1, PRPF6, SF3B6, SNRPB, RBM25, RBM17, DDX39B, SNRPG, CRNKL1, SNRPD2, EFTUD2, SART1, PPIL1, DHX15, RBM22, PLRG1, SNRPD1, LSM4, WBP11, PPIE, SNRPC, CWC15, SNRPA1, DDX23, CDC40, SNW1, BCAS2, U2AF2, SNRNP40, SNRPD3, U2SURP, CTNNBL1, XAB2, USP39, ISY1, SF3B3, LSM2, BUD31, SF3B4, PRPF8
Column: mmc3.xlsx-Table_S2-Unnamed_1; mmc3.xlsx-Table_S6-Table_S6_Correlations_between_the_expression_levels_of_75_critical_spliceosome_genes_and_SP_scores_in_pan-cancer
Caption: Supplementary data 3

Genes (12): THY1, ITGB2, CD28, ICAM1, CD8A, ITGAL, CD247, CD3E, CD2, PTPRC, CD3D, CD3G
Column: mmc3.xlsx-Table_S2-Unnamed_2
Caption: Supplementary data 3

Genes (6): GPR15, IL4, IL32, FOXP3, IL5, CTLA4
Column: mmc3.xlsx-Table_S2-Unnamed_3
Caption: Supplementary data 3

Genes (13): MX2, ISG20, TNFSF10, GPR146, MX1, SELP, IFIT3, AHR, DDX4, IFIT1, RSAD2, IRF7, IFIT2
Column: mmc3.xlsx-Table_S2-Unnamed_4
Caption: Supplementary data 3

Genes (107): MTHFD2, XPOT, TRNT1, UGGT2, DIMT1, BBS9, SIRAL1, PDHB, ICMT, ATP11C, HESX1, CDC123, MED20, GPR176, TM2D2, TBCE, HAS2, MSH6, SLC24A1, KIF20A, SNRPD3, DIAPH3, ALX1, BCKDHB, SLC25A3, DLGAP5, FANCB, SOHLH2, XRCC5, RAB3B, SAMM50, TBC1D16, ERCC2, MMADHC, PLRG1, FST, ADH5, CENPH, CENPI, MRPL3, KIF7, ROR1, FZD2, BMPR1A, RPF2, DACT1, C14orf119, TET1, CDH6, PAICS, XXYLT1, MTHFD1L, MYCN, ORC1, DDX1, CPSF3, FGF2, PFAS, HAT1, HTR7, GDF3, GBE1, CCL26, LIN28B, EIF2AK4, DTD1, BOD1, SNX8, MTREX, APLP1, EIF2B3, OSTC, MIS18A, IPO5, RRAS2, HDAC2, TEX10, ASCC3, TRIM24, DPH3, RARS1, RTRAF, IGF2BP1, TRPC4, UBE2K, GPX8, RARS2, NREP, INHBE, ARMC9, HAUS1, HMGA2, SEC11A, ARMCX2, DHX15, NMNAT2, DCUN1D5, HAUS6, RIOK2, ACTRT3, GNL2, DNMT3B, PLAA, IARS1, HDX, RAD1, UTP6
Column: mmc3.xlsx-Table_S2-Unnamed_5
Caption: Supplementary data 3

Genes (124): CHEK2, TGFB1, BUB1B, MCM5, CDKN2B, RBL1, CDC25A, ESPL1, E2F1, CDKN1C, YWHAZ, CDC25B, YWHAQ, DBF4, ANAPC5, TFDP1, TFDP2, BUB1, MAD2L2, EP300, ZBTB17, RBL2, ANAPC2, E2F4, WEE2, CCNB3, GADD45G, TTK, SKP1, CDC6, PTTG2, CCNA1, ATM, CCND1, MCM2, CDC45, SKP2, CDC23, MYC, SMC1B, HDAC2, CDC16, TP53, CCNB1, GADD45B, ANAPC13, MCM4, YWHAG, RAD21, ORC3, PLK1, CHEK1, MAD1L1, ABL1, CCND3, ORC1, E2F2, CUL1, MAD2L1, CDK2, PKMYT1, TGFB3, CCND2, SMAD2, PRKDC, CDC14B, CDKN2D, WEE1, CCNA2, ORC2, BUB3, CDKN1B, CCNE2, GADD45A, ANAPC1, CDC20, SMAD4, YWHAB, FZR1, CDK7, ATR, MCM3, HDAC1, ANAPC11, CDKN2C, ORC6, MDM2, SMC1A, CCNE1, STAG2, CCNH, CDK6, MCM7, ORC5, PCNA, CCNB2, CDC14A, YWHAE, CDKN1A, CDK4, SMAD3, CDC26, E2F5, RBX1, CDKN2A, TGFB2, SMC3, PTTG1, CDK1, SFN, CDC27, STAG1, CDC7, CDC25C, ORC4, ANAPC4, YWHAH, GSK3B, ANAPC7, ANAPC10, E2F3, RB1, CREBBP, MCM6
Column: mmc3.xlsx-Table_S2-Unnamed_6
Caption: Supplementary data 3

Genes (136): BCL2L11, CTSH, CTSC, MAPK3, PRF1, AIFM1, AKT2, CASP12, DFFA, TNF, BIRC3, TP53AIP1, CASP2, CASP3, MAPK8, CTSB, SPTAN1, KRAS, CFLAR, ERN1, BCL2A1, BIRC2, TNFRSF10B, XIAP, PIK3CB, ACTB, ACTG1, BIRC5, TRADD, APAF1, BCL2L1, TNFRSF10A, EIF2AK3, CTSS, RIPK1, AKT1, NRAS, HRK, CTSV, FASLG, EIF2S1, PTPN13, CASP6, DFFB, AKT3, PDPK1, MAP3K5, CTSD, PIK3R3, PMAIP1, CASP7, TUBA4A, ITPR1, TUBA1C, BCL2, IKBKB, TUBA8, LMNA, FAS, DDIT3, PARP1, GADD45A, NTRK1, GADD45B, BAX, TP53, PIK3R2, PIDD1, TNFRSF1A, CSF2RB, GADD45G, GZMB, CAPN1, ITPR3, FOS, TUBA3D, PARP3, BAD, PARP2, SPTA1, NFKBIA, TRAF2, TUBA3E, DAXX, DIABLO, IL3, MAPK1, HTRA2, CASP10, TUBA3C, BAK1, CTSZ, RAF1, LMNB1, RELA, CASP9, BID, CASP8, CTSF, TUBA1B, MAPK9, CTSL, CTSW, MAPK10, ATF4, MAP2K1, MAP2K2, ITPR2, TRAF1, ATM, ENDOG, PIK3R1, MCL1, BBC3, CTSO, IKBKG, CAPN2, NGF, CHUK, CTSK, SEPTIN4, PIK3CA, NFKB1, LMNB2, DAB2IP, TUBAL3, IL3RA, PIK3CD, TUBA1A, JUN, MAP3K14, TNFSF10, HRAS, CYCS, PARP4, FADD
Column: mmc3.xlsx-Table_S2-Unnamed_7
Caption: Supplementary data 3

Genes (36): MCM4, PRIM1, MCM5, RPA3, LIG1, PRIM2, MCM2, RFC2, RFC3, DNA2, POLE4, MCM6, RFC5, POLD3, POLD4, SSBP1, RFC4, POLA2, RPA1, MCM3, RNASEH2A, RNASEH2C, POLD2, POLE2, POLE, POLA1, RNASEH2B, POLE3, RPA4, RFC1, FEN1, RNASEH1, POLD1, PCNA, MCM7, RPA2
Column: mmc3.xlsx-Table_S2-Unnamed_8
Caption: Supplementary data 3

Genes (33): PCNA, UNG, POLE, LIG1, APEX1, MBD4, PARP1, NTHL1, PARP2, POLB, SMUG1, POLE3, POLD1, PARP4, POLD2, MUTYH, FEN1, PARP3, OGG1, NEIL2, NEIL1, TDG, XRCC1, POLE2, POLD4, NEIL3, APEX2, HMGB1, LIG3, POLE4, MPG, POLD3, POLL
Column: mmc3.xlsx-Table_S2-Unnamed_9
Caption: Supplementary data 3

Genes (47): POLD3, GTF2H2C, ERCC3, DDB2, CUL4A, ERCC4, DDB1, RFC5, GTF2H3, POLE3, ERCC2, RFC1, CETN2, RPA3, RFC4, RPA4, GTF2H2, RPA1, BIVM-ERCC5, GTF2H4, GTF2H5, RAD23A, XPC, XPA, GTF2H1, RFC2, CCNH, POLD2, LIG1, RAD23B, POLE4, CUL4B, RBX1, POLE, ERCC8, POLE2, RFC3, RPA2, GTF2H2C_2, CDK7, PCNA, MNAT1, ERCC6, ERCC1, POLD1, POLD4, ERCC5
Column: mmc3.xlsx-Table_S2-Unnamed_10
Caption: Supplementary data 3

Genes (23): LIG1, MLH3, MSH2, RPA3, POLD1, RFC3, RFC4, PCNA, EXO1, RFC5, POLD2, POLD3, POLD4, MSH3, RPA4, RPA1, PMS2, MLH1, MSH6, RFC2, RPA2, RFC1, SSBP1
Column: mmc3.xlsx-Table_S2-Unnamed_11
Caption: Supplementary data 3

Genes (41): ABRAXAS1, SYCP3, SSBP1, MRE11, SEM1, RAD54L, RAD51C, BRIP1, RPA3, UIMC1, BRCA1, BABAM1, MUS81, RPA2, EME1, BLM, RPA1, BARD1, RAD50, RAD51D, RBBP8, RPA4, RAD52, BABAM2, RAD51, POLD2, TOP3B, XRCC2, BRCC3, TOP3A, ATM, PALB2, POLD3, BRCA2, XRCC3, POLD4, NBN, RAD51B, TOPBP1, POLD1, RAD54B
Column: mmc3.xlsx-Table_S2-Unnamed_12
Caption: Supplementary data 3

Genes (13): FEN1, LIG4, POLL, NHEJ1, XRCC4, PRKDC, POLM, MRE11, XRCC6, XRCC5, RAD50, DCLRE1C, DNTT
Column: mmc3.xlsx-Table_S2-Unnamed_13
Caption: Supplementary data 3

Genes (54): FANCL, RPA3, POLH, MUS81, UBE2T, ATR, BRCA2, SLX1A, ATRIP, FAAP100, SLX1B, SLX4, ERCC4, CENPS, FANCF, FANCD2, RPA2, WDR48, FANCB, FANCA, RMI2, POLN, BLM, RAD51, FANCI, USP1, REV3L, FANCC, TOP3B, ERCC1, PALB2, EME2, PMS2, REV1, RPA1, FAN1, HES1, CENPX, EME1, TELO2, RMI1, RAD51C, POLI, FAAP24, FANCE, POLK, FANCG, BRCA1, CENPS-CORT, MLH1, BRIP1, FANCM, TOP3A, RPA4
Column: mmc3.xlsx-Table_S2-Unnamed_14
Caption: Supplementary data 3

Paper: PMC8501672
